Gene lists read by software from the paper's tables and supplementary files (Rummagene). Names were converted to human gene symbols, whatever the organism studied; row order is not kept.

Genes (899): A2M, ABCA1, ABCB4, ABCC9, ABHD5, ACAP2, ACE2, ACOT11, ACSM5, ADAM17, ADAMTS2, ADAMTS5, ADCY2, ADD2, ADD3, ADGRF5, ADGRL3, ADGRL4, ADH1B, ADRA1B, AFG2B, AGTPBP1, AHCTF1, AIDA, AK2, AKAP13, AKAP8L, AKIP1, AKTIP, ALX1, AMBRA1, AMIGO2, ANGPT2, ANK2, ANKHD1-EIF4EBP3, ANKRD1, ANKRD11, ANXA1, ANXA2, ANXA9, AP1G2, APAF1, APLNR, APOBR, APOOL, ARHGAP26, ARHGAP44, ARHGEF28, ARHGEF9, ARMC8, ARPP19, ARTN, ASB4, ASB7, ASCC2, ASCL1, ASPN, ATF7IP, ATM, ATP10B, ATP1B1, ATP6V1C1, ATR, AURKA, AXL, B4GALT7, BAD, BAX, BCAT2, BCLAF1, BDKRB1, BDNF, BEST2, BGN, BICD2, BID, BLZF1, BMP3, BMP7, BRD7, BRD8, BTD, BTN2A2, C3, C6orf62, CA10, CALCR, CALML5, CAMK2N1, CAMKV, CAPN1, CAPN2, CAPN6, CAPN9, CAPZA1, CASP1, CASP10, CASP2, CASP5, CAV2, CAVIN1, CAVIN2, CBLN1, CC2D1A, CCDC102B, CCDC170, CCDC28B, CCDC73, CCDC88C, CCL23, CCNA2, CCNE2, CCNT2, CCR4, CCT5, CCT8L2, CCZ1B, CD19, CD1D, CD300A, CD36, CD70, CD86, CDC14B, CDC20, CDC42BPB, CDC5L, CDC6, CDH11, CDH5, CDH6, CDK1, CDK2AP1, CDK5R2, CDKAL1, CDKN2A, CDKN2C, CDON, CDYL, CEACAM6, CELA2A, CELF3, CENPE, CENPF, CEP350, CEP55, CEP57, CEP63, CERT1, CFAP69, CFHR1, CGREF1, CHAT, CHKA, CHRNB1, CIITA, CLCA2, CLCA4, CLCN4, CLIC2, CLIC5, CLXN, CNTRL, COA1, COL11A1, COL13A1, COL15A1, COL1A2, COL2A1, COL3A1, COL5A2, COPZ2, CORO1A, CPA3, CPB2, CPSF1, CREB5, CSNK1G1, CSRNP3, CST1, CST2, CTSZ, CUL4B, CWH43, CXCR2, CYBA, CYBRD1, CYLC1, CYP24A1, CYP26B1, CYP3A4, CYP4F8, CYSLTR2, CYTH1, DBNDD1, DBT, DCHS1, DCK, DEDD, DEGS1, DENND2A, DEPP1, DERL1, DESI2, DHX30, DIO2, DMP1, DMTF1, DNAAF1, DNAJB14, DOCK2, DOK4, DPP6, DR1, DRICH1, DSN1, DST, DUSP3, DYNLT3, DYRK2, DYSF, DZIP1, EBP, ECM2, ECT2, EDDM3A, EDNRA, EFEMP1, EGR4, EIF2B1, EIF3E, EIF5, EIF5A2, EIF5B, ELAC2, ELK1, ENPEP, ENPP2, ENTPD4, ENTREP2, EPAS1, EPB41L3, EPHA7, EPO, EPOR, EPPK1, ERCC6L, ESPL1, ESR1, EVI5, EXOC3, EXOC7, EXOG, F2RL1, F2RL2, F2RL3, F5, FAM124B, FAM149A, FAM149B1, FANCF, FAP, FAS, FASTKD3, FBLN2, FBLN5, FBXL2, FBXO40, FCAR, FCHSD2, FCMR, FGFR2, FHL1, FHL5, FHOD3, FLI1, FMNL1, FMO1, FMO3, FN1, FNTB, FOLH1, FOXRED2, FPR2, FRK, FRZB, FSHB, FXYD1, FZD2, GAD1, GAD2, GALNT12, GALR2, GAN, GAP43, GATA3, GATB, GCNT2, GDF10, GGA2, GIMAP5, GIMAP6, GINS3, GK, GK3, GLIPR1, GLMN, GML, GMPR2, GNA11, GNPTAB, GOLGA8B, GP2, GP5, GPALPP1, GPM6A, GPR137, GPR137B, GPR173, GPS1, GRB14, GRIA4, GRIK4, GRIN2D, GRM8, GRP, GTPBP1, H2AC12, H2AZ2, H3C7, HAUS3, HBA2, HBS1L, HCN2, HCN4, HDAC9, HDGFL3, HFE, HGF, HIP1, HIVEP2, HMMR, HOPX, HOXB6, HOXD3, HS2ST1, HSPA4, HSPA6, HSPB2, HSPG2, HTR2C, HTR4, HYAL4, IDS, IFI44, IFI44L, IFIH1, IFIT1, IFNA8, IFRD1, IFT140, IFT57, IFT81, IGL, IL11, IL4I1, INHBA, INPP4A, INSRR, IPO5, IQCE, IRAG2, ITGAM, ITGB1BP1, ITGB8, ITGBL1, ITPR2, ITSN1, JAG1, JAK1, JHY, JPT1, KAT8, KAZN, KCNA2, KCNAB2, KCNC1, KCNC2, KCND3, KCNE1, KCNF1, KCNG1, KCNJ10, KCNJ15, KCNJ4, KCNK15, KCNK3, KCNQ1, KCTD12, KDM5B, KIAA0408, KIAA0753, KIF18B, KIF20A, KIF23, KIF25, KIF3C, KIF4A, KIFAP3, KLF12, KLF8, KLHL11, KLHL22, KLHL5, KLKB1, KLRB1, KLRC2, KLRC3, KLRF1, KMO, KNTC1, KPNA4, KRR1, KRT31, KRT6B, KRTAP1-3, KYNU, L2HGDH, L3MBTL1, LAMA3, LAMA4, LAMB1, LAMB3, LAMB4, LAMP3, LAMTOR2, LAPTM4B, LARP1, LDAH, LDLRAD4, LEPR, LGR5, LHFPL6, LHX6, LIG1, LILRA2, LILRA6, LILRB2, LILRB5, LIPF, LMAN2, LMOD1, LOX, LRCH4, LRIF1, LRRC31, LTB4R, LTBP1, LTBP3, LUC7L3, LY6G5B, LY75, MACF1, MAGEA8, MAGEC2, MAP4K4, MAP7, MAPKBP1, MASP1, MAST4, MBNL1, MBP, MBTPS2, MCF2L2, MCM6, MCTP1, MCUB, ME2, MECOM, MED16, MEF2C, MET, METAP2, MFAP3L, MFSD6, MGAT2, MID1, MKI67, MLNR, MMACHC, MMP20, MMRN1, MNDA, MPHOSPH9, MPZL1, MRPL42, MSH6, MSTN, MSX2, MT1G, MTERF3, MTF2, MTMR7, MTPAP, MTTP, MUC1, MXRA7, MYCN, MYH2, MYOF, NACC2, NAIP, NAP1L1, NAP1L3, NASP, NBN, NCAPG, NCF4, NCK1, NCKAP1, NCR1, NCR2, NDC80, NDST1, NDUFA2, NDUFAF7, NEFH, NEK1, NEMP1, NES, NFASC, NFE2, NFYB, NINJ2, NKX3-2, NMU, NOD2, NOL8, NPAS3, NPHP4, NPPB, NPY2R, NR0B1, NR2F2, NR4A3, NRBF2, NRP1, NRTN, NRXN3, NTRK2, NUAK1, NUBPL, NUP188, NUP50, NUSAP1, NVL, OAT, OGN, OGT, OLFM1, OMD, ORC3, OSBPL3, OSBPL8, OXR1, P2RX3, P2RY14, PAGR1, PAK6, PARVB, PATZ1, PCDH11X, PCDHA1, PCDHA2, PCDHB3, PCNA, PCNP, PCSK5, PDE4DIP, PDE5A, PDPK1, PDPN, PDZD2, PECAM1, PEX19, PGLS, PGP, PHF20, PHTF2, PHYHIP, PI4K2A, PICALM, PIK3R3, PITPNM1, PKNOX1, PKP4, PLA2G3, PLA2G4A, PLA2R1, PLAAT2, PLAG1, PLAGL1, PLCB4, PLCE1, PLD1, PLEKHM1, PLK4, PLOD2, PNISR, PNMA1, PNMA8A, PNPLA2, POLDIP3, POLR2A, POR, PPIG, PPP1R12A, PPP1R16B, PPP2R5C, PPP3CC, PRELID3B, PRKACG, PRKAR2B, PRKCA, PRKCH, PRKCQ, PRKDC, PRP4K, PRSS50, PSD4, PSIP1, PSMD11, PTBP3, PTGER3, PTK6, PTMA, PTP4A3, PTPN14, PTPRB, PTPRR, PTPRT, RAB27B, RAB3D, RABGAP1L, RABGGTA, RAD1, RAD51B, RADX, RAI14, RALBP1, RANBP2, RAP1A, RARRES1, RASAL1, RBBP6, RBM10, RBM26, RBM3, RCAN3, RCN2, RECQL4, REEP1, REL, RERE, RESF1, RETREG1, RGS12, RGS4, RGS5, RHBDF2, RHCE, RHO, RIBC2, RIN2, RLIG1, RNF11, RNF13, RNF130, RNF5, ROCK2, ROR2, RPL39L, RPS6, RRAGB, RRAGD, RRBP1, RRM2, RRP15, RSAD2, RTCA, RUFY3, RUNX1, RXRA, RXYLT1, SAMSN1, SARDH, SBF1, SCD, SCG5, SCML1, SCN1A, SCNN1G, SCRN1, SCUBE2, SDC2, SEC11A, SEC23A, SERPINA1, SERPINB1, SERPINB2, SERPINB3, SERPINI1, SF3B1, SFRP1, SFRP4, SFTPB, SGCD, SGCG, SHOX2, SI, SIGLEC15, SIGLEC7, SIRPB1, SLC12A1, SLC22A6, SLC27A6, SLC30A10, SLC39A8, SLC66A3, SLC7A2, SLFN12, SMAD1, SMARCA1, SMARCA5, SMC4, SMPD1, SMPX, SNAPC5, SNCAIP, SNTB1, SNX5, SNX7, SOCS3, SORBS3, SP1, SPAG4, SPAG8, SPAG9, SPANXB1, SPARC, SPEG, SPICE1, SPON1, SPTAN1, SPTBN1, SPTLC3, SQLE, SRF, SRSF11, SSB, SSX2B, ST3GAL6, ST6GALNAC2, ST8SIA3, STAB1, STEAP1, STK17A, STK17B, STK3, STK38L, SULF1, SUMO1, SURF1, SUSD5, SYDE1, SYNC, SYNJ1, SYT12, TAC1, TAF2, TAF5, TANK, TARBP1, TASOR, TBC1D1, TBC1D31, TBL1XR1, TBX6, TCF4, TCHH, TDG, TDO2, TEK, TEKT2, TENM4, TF, TFCP2, TFPI, THAP1, THBS1, THNSL1, TIMM8A, TIPIN, TJP3, TK1, TLE1, TLK2, TLR3, TLR5, TMEFF1, TMEM121, TMEM176A, TMEM47, TMEM70, TMOD1, TMX1, TNFSF18, TNNI3K, TNXB, TOP2A, TOPBP1, TP63, TPD52L1, TPR, TRAF3IP3, TRAK1, TRAPPC10, TRAPPC13, TRHDE, TRIM14, TRIM2, TRIM23, TRIM49, TRIO, TRIP11, TRPC1, TRPC6, TRPM3, TSLIG2, TSPAN12, TSPAN3, TTC33, TTK, TUBGCP5, TXNIP, U2AF2, U2SURP, UBE2D1, UBE2H, UBR5, UCP2, UGT1A3, UGT2B17, UMOD, USH2A, VAMP3, VBP1, VCAN, VDR, VIM, VPS13D, VPS53, VWF, WARS1, WDHD1, WNT2, WNT5A, WNT7B, WSB1, WSB2, XPNPEP1, YAF2, YBX2, ZBBX, ZBED4, ZBTB11, ZBTB7A, ZCCHC8, ZFPL1, ZFR, ZGPAT, ZKSCAN7, ZMYND10, ZNF107, ZNF141, ZNF211, ZNF22, ZNF287, ZNF292, ZNF426, ZNF45, ZNF467, ZNF518A, ZNF532, ZNF654, ZNF667, ZNF804A, ZNF83, ZNF84
Column: oncotarget-05-9498-s002.xlsx-8_datasets-8_datasets_used_to_establish_the_secondary_prostate_cancer_modle_Top_1000_upregulated_genes_were_listed_in_each_dataset
Caption: median fold changes in secondary prostate cancer relative to primary cancer are shown in **Supplemental Excel file 1**

Genes (727): AAK1, ABCA13, ABCC11, ABCC8, ABCD2, ACSM1, ACTL6B, ADAM21, ADAMTS18, ADCY9, ADM, ADTRP, AGAP2, AGR3, ALDOB, ANK1, ANK2, ANKRD13A, ANLN, ANO9, ANOS1, ANP32E, AP3B2, APBA3, APLNR, APLP1, APOA2, APOBEC3B, ARG1, ARHGEF2, ARVCF, ASCL1, ASF1B, ASGR2, ASPH, ASPM, ASPNAT, ATAD3B, ATG9B, ATP2A3, ATP2B3, AURKA, AURKB, BAALC, BAHCC1, BEST3, BEX1, BHLHE23, BIRC5, BMAL2, BRSK1, BSN, BTBD17, BUB1, BUB1B, C12orf42, C14orf132, C14orf180, C18orf54, C21orf58, C6orf52, C7orf57, CA10, CA2, CABLES1, CABP7, CACNA1A, CACNA1E, CADPS, CALCA, CALCB, CALML3, CAMK1D, CAMK2B, CAMK2N2, CARHSP1, CARMIL1, CARS1, CARS2, CASKIN1, CBX2, CCDC102B, CCDC150, CCDC24, CCDC28B, CCDC88A, CCNA2, CCNB1, CCNB2, CCNE2, CD163, CDC20, CDC25A, CDC25B, CDC45, CDC6, CDCA2, CDCA5, CDCA8, CDCP1, CDHR1, CDK1, CDK5R2, CDKN2A, CDKN2C, CDKN2D, CDKN3, CDT1, CEACAM5, CEACAM6, CEL, CELSR3, CENPA, CENPE, CENPF, CENPI, CENPK, CEP55, CERS1, CFAP20DC, CHD5, CHEK1, CHGA, CHRNA3, CHRNA9, CHST1, CHST6, CIT, CKAP2L, CLDN15, CLPB, CLSPN, CLSTN2, CMTM1, CNGA3, CNGB1, CNPY4, CNTN2, COL6A1, COL6A6, COPS4, COX7B2, COXFA4L2, CPS1, CR2, CRIP1, CRYBA2, CSAG2, CSMD1, CTNNA2, CXCL13, CXCL17, CYB5R5, CYP19A1, CYP1A1, DAW1, DCAKD, DCLK2, DCX, DDC, DDIAS, DDIT4, DDX11, DDX3X, DEPDC1B, DEUP1, DIAPH3, DIO1, DIRAS2, DISP2, DLGAP5, DLL3, DLX5, DLX6, DMRT1, DMRT3, DNAAF3, DNAH2, DNAH8, DNER, DNM1, DNM2, DOC2A, DOCK9, DPYSL5, DSCAM, DTL, E2F1, E2F7, E2F8, EBF1, ECT2, EDDM3A, EEF1A2, EFCAB3, EFCAB7, EFNB3, ELAVL3, ENO2, EPHA3, EPHB1, EPN1, EPOP, ERFE, ERICH3, ESM1, ESPL1, ESYT3, EZH1, EZH2, F11, FABP6, FABP7, FADS1, FAM111B, FAM133A, FAM149B1, FANCA, FANCB, FANCI, FBXL16, FCHO1, FCN3, FGF9, FGG, FLT1, FLVCR2, FMO3, FMR1NB, FOXA2, FOXG1, FOXJ1, FOXM1, FOXO6, FRAS1, FRMPD1, FRZB, FSD1, FSIP1, FSTL5, GABBR2, GABRD, GALNT6, GALR2, GAS2L3, GATM, GCNT3, GGH, GGT5, GHRHR, GINS1, GINS4, GIT2, GNAS, GP2, GPR137, GPR158, GPR19, GPR6, GPRIN1, GRIK3, GRM8, GRP, GTSE1, H3C8, HAPLN1, HCN3, HELLS, HERC1, HES6, HEY1, HIGD1B, HILPDA, HJURP, HMCN2, HMGB3, HMMR, HOXB6, HOXB7, HOXC9, HPRT1, HRK, HS3ST1, HSPD1, HTR2C, IGF2BP3, IGFBPL1, IGL, IKZF3, IL19, IL36RN, INHBE, INKA2, INS-IGF2, INSM1, IQGAP3, IRX2, ITGA2B, IYD, JAKMIP2, JMJD6, JPH3, KALRN, KCNA1, KCNC1, KCNH5, KCNIP3, KCNJ4, KCNK9, KCNQ2, KCNV2, KIF11, KIF14, KIF15, KIF18A, KIF18B, KIF19, KIF20A, KIF23, KIF24, KIF26A, KIF2C, KIF4A, KIF5A, KIFC1, KIRREL1, KISS1R, KITLG, KLC4, KLHDC7A, KLHDC8A, KLK12, KNG1, KNL1, KRT40, KRTAP19-1, KRTAP4-1, KRTAP4-4, LAMA1, LGR5, LHFPL4, LHX2, LHX9, LIN7A, LITAF, LMNB1, LMO3, LPL, LRFN4, LRP4, LRP8, LRRC31, LRRC4B, LRRC75A, LRRN2, LZTS1, MAD1L1, MAD2L1, MAG, MAGEA12, MAGEA2B, MAGEA3, MAGEA6, MAGEC1, MAGEC2, MAP3K13, MAP4K2, MAPK8IP3, MAPRE3, MCM10, MCM2, MCM4, MCOLN3, MCTP1, MDGA1, MDH1B, MED12L, MED18, MELK, METAP1D, MEX3A, MEX3C, MFAP3L, MFSD2A, MKI67, MMP12, MOG, MRTFB, MTBP, MTUS2, MUC15, MUC16, MUC4, MUCL1, MXD3, MYBL1, MYBL2, MYCL, MYT1, NAA30, NAT8, NCAPG, NCAPG2, NCAPH, NEK2, NELL1, NEUROG2, NF2, NFKBIB, NGB, NICOL1, NKX2-1, NLGN4X, NLRP1, NLRP11, NMNAT2, NMU, NOL4, NOS1AP, NPAS1, NPAS3, NPTX1, NPTX2, NR1H4, NR6A1, NRCAM, NRSN1, NRTN, NRXN1, NRXN3, NSD2, NSG2, NUDCD2, NUF2, NUP62CL, NUP88, NUSAP1, OBP2A, OBP2B, ODAD1, OLAH, OLFM1, ONECUT2, OR2L2, ORC6, OTOR, P4HA1, PADI2, PADI3, PAGR1, PAH, PANX2, PAQR5, PARD6B, PAX6, PBK, PCDH12, PCDHGB6, PCDHGB7, PCLAF, PCSK1, PCSK2, PDC, PDE4C, PDE6H, PDIA2, PEG10, PEX5L, PHF19, PIDD1, PIERCE1, PIP, PKHD1L1, PKN3, PLAC1, PLEKHM1, PLK4, PLXNA1, PNLIP, PNLIPRP3, PNMA2, PNMA6A, PNPLA3, POLQ, POMC, POU1F1, POU2F2, PPARG, PPFIA2, PPFIA4, PPM1L, PPP1R14C, PPP1R16B, PPP4R4, PRC1, PRDM16, PROX1, PRPH, PRR11, PRSS1, PRSS2, PRSS3, PRSS33, PSIP1, PTGR3, PTK6, PTPRR, PTTG1, PVALB, RAB3C, RAB3IP, RACGAP1, RAD54L, RADX, RALGAPA2, RALYL, RASAL2, RBM14, RBP1, RBP2, REG3G, REN, RFX6, RGR, RHD, RHEBL1, RIBC2, RIMBP2, RIMKLA, RIMS3, RIPPLY3, RMI2, RNASEH2A, RNF145, RNF182, RNF183, RNFT2, RRM2, RS1, RUMY1, RUNDC3A, RUNX1, SACK1D, SCD5, SCG3, SCGB3A2, SCN3A, SCN9A, SCNN1B, SCNN1G, SDR16C5, SEMA6B, SEMA6D, SERINC2, SERPINB11, SEZ6, SEZ6L, SFTPB, SGK1, SGO1, SGPP2, SH3GL2, SHCBP1, SHISA2, SHISA3, SHMT1, SHMT2, SHOX2, SIM1, SIX3, SKA1, SKIDA1, SLC13A1, SLC13A2, SLC13A3, SLC16A10, SLC17A6, SLC1A2, SLC25A53, SLC26A3, SLC26A9, SLC38A4, SLC4A8, SLC6A20, SLC8A2, SLCO4A1, SLFN13, SMARCA4, SMC4, SNCAIP, SNRPB2, SNTN, SNX5, SOX1, SOX11, SOX2, SPAG11A, SPAG11B, SPAG5, SPAG8, SPC24, SPDYA, SPIC, SPRR1A, SQSTM1, SRMS, SRRM4, SRSF8, SST, SSX1, SSX2B, SSX3, SSX4B, SSX5, ST18, STC1, STC2, STEEP1, STK11, STK32A, STK33, STK38, STMN2, STOX1, STRA6, SUCLG2, SUCNR1, SULT1C2, SURF2, SV2A, SYCE1, SYN2, SYNGR3, SYT4, TACC3, TAF9B, TAL2, TAPT1, TAS2R13, TAS2R5, TBXT, TEDC1, TFAP2B, TFB2M, TFR2, TFRC, TICRR, TIGD3, TJP2, TJP3, TLCD3B, TMEM108, TMEM179, TMEM234, TMEM255B, TMIE, TMOD2, TMPO, TMPRSS11E, TMPRSS13, TNRC18, TONSL, TOP2A, TOX, TPP1, TPTE, TPX2, TRAF5, TRAP1, TRIM49, TRIM51, TRIM9, TRPA1, TSBP1, TTC7A, TTC9, TTK, TTLL6, TUBB2B, TULP4, TYMS, UBALD1, UBE2C, UBE2T, UBR4, UCP2, UGGT2, UGT2B28, UHRF1, UMODL1, UNC13A, UNC5A, UNC79, USF3, USH2A, USP22, VEGFA, VGF, VPS13D, VPS50, WDHD1, WDR72, WDR76, WSCD1, XAGE1B, XKR6, XRCC3, YIPF6, ZACN, ZBBX, ZBED2, ZDHHC22, ZFAND5, ZIC2, ZIC3, ZNF114, ZNF257, ZNF341, ZNF367, ZNF462, ZNF605, ZNF709, ZNF711, ZNF81, ZNF99, ZSCAN30, ZWINT
Column: oncotarget-05-9498-s002.xlsx-8_datasets-Unnamed_4
Caption: median fold changes in secondary prostate cancer relative to primary cancer are shown in **Supplemental Excel file 1**

Genes (581): ABCF1, ACAA2, ACTL6A, ACTN4, ADAMTS1, ADGRE1, ADGRL2, ADSS2, AIDA, AJUBA, AMER2, ANAPC13, ANKHD1, ANXA2R, AP5M1, APBB2, APBB3, ARFGEF1, ARL4C, ARL6IP6, ARL8B, ARPC1A, ARPC5L, ASAP1, ASPHD2, ATAD2, ATG101, ATG5, ATP2B4, AURKA, B4GALNT1, BAG4, BARD1, BASP1, BCCIP, BICD2, BTG3, C14orf119, C18orf54, C1GALT1, C1orf198, CALCRL, CAMTA1, CBX1, CBX2, CBX3, CCDC43, CCDC88A, CCN1, CCNA2, CCNF, CCS, CCT5, CCT6A, CD109, CD320, CDC23, CDC40, CDCA3, CDCA7, CDH2, CDH3, CDK1, CEBPB, CELF1, CENPB, CENPQ, CEP152, CEP55, CEP85, CERS6, CHCHD3, CHML, CIC, CISD2, CKAP2, CKAP2L, CKLF, CLCC1, CNN3, COA6, COBLL1, COL12A1, COMMD8, COPS2, COPS5, COPS8, CORO1C, COX20, CRMP1, CRY1, CSRP2, CTPS1, CWC27, CXCL10, CYCS, CYP19A1, CYP4X1, DCAF13, DCP2, DCPH1, DDHD1, DDX46, DEPDC1B, DERA, DGAT1, DHCR7, DKC1, DLGAP5, DMAC1, DNER, DSCC1, DYNC2I2, DYRK3, E2F3, EBF1, EBF3, EBP, EEF1E1, EFHD1, EFS, EGFL7, EGR3, EIF4E, EIF4EBP1, EIF5, ELF4, ELN, ELP5, EMC10, EMC9, ENAH, EPB41L2, EPHA4, EPHB1, EPS8, ERG28, ERLIN1, ESYT1, ETV1, EXOC2, EXOG, EZH2, FADS1, FAM149A, FAM20B, FAR1, FAR2, FBXO3, FHL1, FIG4, FLAD1, FOXM1, FYTTD1, FZD6, G3BP1, G3BP2, GALNT12, GATD3, GDF15, GEMIN2, GFM1, GGCT, GHITM, GINS3, GIPC1, GLOD4, GMFB, GNB4, GNGT1, GNPDA1, GPATCH4, GPC6, GTF2H2C, GTPBP4, HARS2, HAUS1, HAX1, HDAC2, HJURP, HK2, HMGB3, HMGCS1, HNRNPA2B1, HNRNPA3, HNRNPH1, HNRNPH3, HSD17B11, HSPB8, HYCC1, IARS1, IBTK, ID4, IER2, IFIT2, IFRD1, IGFBPL1, IGFL2, IGSF1, INA, IQCB1, IRF2BP2, ISG20L2, ISLR, ITGBL1, JAM3, KBTBD2, KCNAB1, KCND1, KDM1A, KDM2A, KDR, KIAA0753, KIAA1958, KIF22, KITLG, KLHL17, KLHL7, KNSTRN, KNTC1, LAPTM4B, LARP4, LEF1, LEFTY2, LEPROTL1, LGI2, LIG3, LIG4, LMO2, LOC728392, LPAR6, LRATD2, LRP4, LRRC23, LSM3, LSM5, LYPLA1, MAB21L1, MAGEA2B, MAGEA6, MAGI2, MAP1LC3B, MAPK14, MAPK4, MAPRE1, MATCAP2, MCM4, MCM6, MDFI, MDFIC, MED20, MEF2C, MEGF10, MEST, METTL4, MFGE8, MFN2, MGME1, MID1, MIMS1, MKRN1, MLLT11, MMGT1, MOB1A, MORC4, MPDU1, MPHOSPH6, MPLKIP, MRGBP, MRPL13, MRPL15, MRPL3, MRPS10, MRPS18C, MRPS21, MRPS23, MRPS31, MTDH, MTFR1, MTHFD2, MXRA8, MYCL, MYO19, NAA38, NAA50, NAB1, NAPG, NBN, NBR1, NCBP1, NCBP3, NCSTN, NDUFB6, NEDD8, NEK2, NEU1, NEURL1B, NEXN, NIPAL3, NKD1, NLRP2, NOL11, NONO, NOTCH4, NPR3, NRAS, NREP, NRGN, NRK, NSL1, NSMAF, NSMCE4A, NT5C, NUCKS1, NUDCD1, NUDT21, NUDT5, NUP188, NUP210, NUP35, NUP88, NUSAP1, OGA, OGT, OLFM1, OSBPL10, OSGIN2, OSTM1, PA2G4, PAFAH1B2, PAK1IP1, PALMD, PANK2, PASK, PATL1, PAXIP1, PBRM1, PCLAF, PDCD5, PDE4D, PDE8B, PDXP, PEA15, PET117, PFKFB3, PGAP4, PGBD5, PGD, PGGT1B, PHIP, PHLDA1, PHYH, PIAS4, PIF1, PIK3CB, PIM2, PIP5K1A, PKD2, PLAGL1, PLBD1, PLCB4, PLCL2, PLEC, PLEKHF2, PLOD2, PLS3, PLSCR1, PMAIP1, PMPCB, PNMA8A, PNPT1, POLD3, POLD4, POLE4, POLR2K, POPDC3, POSTN, POT1, PPIF, PPP1R8, PPP2R5A, PRC1, PRG4, PRKD3, PRKDC, PROX1, PRPF40A, PRPSAP2, PSMA2, PSMC6, PSMD10, PSME3, PTCD3, PTGER1, PTGES3, PTMA, PTP4A1, PTPRD, PTPRM, PTTG1, QKI, QTMAN, RAB22A, RAB5A, RAD51C, RAE1, RALB, RALGPS2, RANBP3, RB1CC1, RBBP4, RBM12B, RCC2, RCN1, RFC3, RGS20, RIF1, RNF138, RNF167, RNF41, RNF5, ROCK1, RPA1, RPRD1A, RRAGD, RRP15, RTL8C, RTN3, RUBCNL, RUVBL1, SAC3D1, SACK1D, SACS, SAE1, SART1, SASH1, SCAF8, SCD, SEC23A, SEH1L, SEL1L3, SENP1, SERBP1, SERPINB1, SETBP1, SEZ6L, SFXN3, SGCB, SGO2, SH3BGRL, SH3BGRL3, SHC1, SIPA1L2, SLBP, SLC16A1, SLC22A3, SLC25A24, SLC25A40, SLC26A2, SLC2A1, SLC2A12, SLC36A4, SLC38A1, SLC39A1, SLC7A11, SLCO3A1, SMC1A, SMC4, SMIM12, SMIM8, SMN2, SMYD2, SNAP25, SNU13, SNX14, SNX24, SNX6, SNX9, SOCS1, SOX6, SPAG1, SPAG9, SPART, SPATS2L, SPON1, SPOPL, SPSB1, SRSF10, SRSF3, SSR1, ST6GALNAC2, STAMBP, STAT4, STK17A, STK32C, STT3B, STX2, SUMO1, SUMO3, SUPT5H, SUPV3L1, SWAP70, SYNCRIP, SYNGR1, TBCE, TELO2, TENT4A, TENT5A, TEX30, TFAP2A, TGFB2, THAP11, THSD7B, TICAM2, TIMM21, TMCO1, TMEM109, TMEM183A, TMEM248, TMEM70, TMEM97, TMF1, TMPO, TNFRSF12A, TNIK, TNIP1, TNPO1, TOMM5, TOP2A, TOR1AIP1, TPX2, TRA2B, TRAM2, TRIB2, TRIM45, TRIM66, TSC22D1, TSEN15, TUBGCP3, TXNDC17, U2SURP, UBA2, UBE2A, UBE2D2, UBE2E2, UBE2V2, UBQLN1, UBR5, UCHL5, UGP2, UNC5C, UNC79, UPF3A, VASH1, VAT1, VBP1, VGLL3, VKORC1, VMA12, VPS45, VTA1, VWDE, WDR26, WDR41, WDR44, WDR7, WSB2, YARS1, YDJC, YWHAG, ZCCHC3, ZMYM1, ZNF202, ZNF23, ZNF248, ZNF274, ZNF292, ZNF35, ZNF672, ZNF706, ZNG1E
Column: oncotarget-05-9498-s002.xlsx-8_datasets-Unnamed_8
Caption: median fold changes in secondary prostate cancer relative to primary cancer are shown in **Supplemental Excel file 1**

Genes (898): AAK1, ABCB6, ABCC2, ABCC5, ABCE1, ABHD2, ABHD5, ACKR3, ACSL1, ACSM1, ACVR2B, ADAM12, ADAM17, ADAM2, ADGRG6, ADH1A, ADH1B, ADM, ADORA1, AFF3, AGAP2, AGO2, AGT, AGXT, AK4, AKAP1, AKAP13, AKAP17A, AKIRIN2, AKR1C3, AKR7A3, ALAD, ALK, ALPI, AMACR, ANGPT2, ANXA9, AP1G1, AP1S2, AP2B1, APCS, APOB, APOBEC3B, APOC1, APOC4, APOE, AQP9, AR, ARHGEF2, ARL4C, ARL6IP1, ARPC2, ASF1A, ASGR1, ASGR2, ASNS, ATAD2B, ATF5, ATG12, ATN1, ATP1B3, ATP2A2, ATP2B1, ATP4B, ATP5ME, ATP6V0A1, ATP6V0E2, ATP8A2, ATXN2, ATXN2L, ATXN3, AURKA, B4GALT2, BASP1, BATF, BAZ2A, BCAP29, BCL6, BFSP1, BGN, BICD1, BMP1, BMP2, BMP2K, BMP6, BNIP3, BOP1, BPTF, BRD2, BRD3, BRD4, BRD8, BRF1, BTBD2, BTG1, BTN3A1, BUB1, C14orf132, C4BPB, C6orf62, C8B, C8G, CA12, CAMKK2, CAMTA1, CAPN11, CAPN15, CARM1, CASP10, CASP6, CBLB, CBX4, CCDC22, CCL13, CCL18, CCL20, CCNA2, CCNB1, CCNB2, CCND1, CCNE2, CCNF, CCNO, CCNT1, CD163, CD36, CD80, CDA, CDC20, CDC42, CDC5L, CDC6, CDH12, CDK1, CDK16, CDK18, CDK2, CDK2AP1, CDKL5, CDKN1B, CDKN2A, CDKN2D, CDKN3, CEBPG, CEBPZ, CELF1, CENPA, CENPF, CEP152, CEP350, CEP43, CFDP1, CFHR1, CFHR4, CGA, CGB2, CGGBP1, CHD5, CHD8, CHEK1, CHRNA5, CIAO1, CIT, CITED2, CKS2, CLASRP, CLCN2, CLDN18, CLDN5, CNNM2, CNOT2, COL11A1, COL1A2, COL5A2, COL9A3, COX6C, CPOX, CPS1, CPT1B, CRHBP, CRISP3, CRKL, CRYGD, CSNK1G2, CSTA, CTBP2, CTSS, CUX1, CXADR, CYC1, CYCS, CYFIP2, CYLC2, CYP21A2, CYP2A13, CYP2A7, CYP51A1, CYP7B1, DBI, DCAF7, DDIT3, DDIT4, DDX17, DDX39A, DDX6, DEFA1B, DEPP1, DGAT1, DGKZ, DHCR7, DHFR, DHODH, DHRS1, DIAPH1, DICER1, DIDO1, DLG3, DLGAP5, DLX5, DNAJB1, DNAJB6, DNAJC25-GNG10, DNAJC3, DNAJC7, DOCK4, DUSP8, DUSP9, DVL1, DXO, DYNLL1, DZIP3, E2F3, E2F4, EAPP, EEF1A1, EEF1A2, EGFR, EI24, EIF1AX, ELN, ELOA, ELOC, EML2, EPB41, EPB41L3, EPCAM, EPHA1, ERBB3, ERCC5, ERG, ERG28, ESM1, ESR2, ETV2, ETV6, EXO1, EXOG, EXOSC2, EZH2, F2RL1, FABP4, FABP7, FADS1, FAM110B, FAM161A, FAM171A1, FAM234B, FAM76A, FANCC, FAP, FCGR1A, FCGR2A, FDFT1, FGA, FGB, FGG, FGL1, FKBP8, FLT1, FN1, FOLH1, FOXK2, FOXM1, FOXN2, FSCN1, FUT9, FYN, G0S2, G3BP1, GABRA2, GAGE12D, GAL, GALNT10, GART, GAS2, GATA2, GBE1, GC, GFER, GGCT, GGH, GH2, GINS1, GLRX3, GMPS, GNAI3, GNAS, GNB2, GOLGA1, GOLGA2, GPI, GPR37, GRAMD4, GRB2, GRIA1, GRK3, GSK3B, GTF2A1, GTF2H4, GTF2H5, GTSE1, GUCY1A1, GZMB, H1-5, H2AC12, H2AC4, H2AX, H2AZ2, H2BC11, H2BC5, H3C4, H4C13, H4C15, H4C3, HACD2, HAL, HAS2, HAUS3, HBA2, HBB, HBD, HBE1, HBG2, HEXA, HGF, HHLA1, HIPK2, HMBS, HMGB2, HMGCS1, HMMR, HMOX1, HMX1, HNRNPDL, HNRNPR, HOXA4, HOXC6, HPGD, HPRT1, HPX, HRAS, HS3ST1, HS6ST1, HSBP1, HSD17B4, HSP90AA1, HSPA1A, HSPA1B, HSPA6, HSPD1, HSPE1, HTR3A, HTR4, IFIT2, IFNAR1, IFRD1, IGL, IL12RB1, IL13, IL1A, IL3RA, IL6R, IL7, INPP5A, INS, INS-IGF2, INSR, IRF5, ITCH, ITGB7, ITGB8, ITPKC, JRK, KATNB1, KCNC4, KCND2, KCTD20, KDM4C, KDM5A, KIAA1549, KIAA1549L, KIF14, KIF23, KIF2C, KIF3A, KIFC1, KLK3, KLRC4, KLRG1, KLRK1, KNG1, KNTC1, KRIT1, KRR1, KRT20, L3MBTL1, LAD1, LAMA1, LAMB1, LARP1, LDAF1, LDHA, LIG3, LILRB3, LILRB4, LIMS1, LIN7A, LMNB1, LMX1B, LOX, LPCAT1, LRCH1, LRIG1, LRRC37A2, LTB4R, LYN, LYZL6, MACROH2A1, MAD2L1, MAGEA12, MAGEA2B, MAGI1, MALT1, MAOA, MAP1B, MAP3K9, MAPK8, MAPK8IP1, MAPK8IP2, MARK2, MARK3, MAST2, MATCAP2, MAU2, MAX, MAZ, MBL2, MC1R, MDFI, MDM4, MECOM, MED13L, MED6, MEST, MFHAS1, MICB, MKI67, MKNK2, MLF1, MLXIP, MMP16, MMP3, MMP8, MMRN1, MNX1, MPC2, MPHOSPH8, MPHOSPH9, MPO, MRPL3, MS4A1, MSH6, MSI1, MSLN, MSMO1, MSX1, MTA1, MTCL2, MTDH, MTF1, MTF2, MTHFD2, MUC5AC, MVD, MXD4, MYH10, MYL4, MYO10, MYO1F, MYO5A, MYOD1, MYRF, NAALAD2, NALF2, NAP1L1, NBPF10, NCAM1, NCAM2, NCBP1, NCK2, NCLN, NCOA3, NDUFC1, NEK1, NENF, NFAT5, NFATC1, NFATC2IP, NFIB, NFIC, NFIX, NFKB2, NFKBIL1, NFYA, NGF, NIPAL3, NKTR, NKX2-2, NME2, NMU, NNMT, NOP14, NOP16, NOS3, NPHP1, NR0B2, NR1I3, NR2E1, NRDC, NRG2, NUCB2, NUDT1, NUDT4B, NUP155, NUP210, NUPR1, NVL, NXPH4, OCM, ODF2, OLFML2B, ONECUT2, ORAI2, OSGIN2, OVOL1, P4HA1, P4HA2, PABPC1, PAICS, PAK2, PALM2AKAP2, PAPOLA, PARVB, PCBP2, PCDH17, PCDHGA8, PCK1, PCLAF, PCMT1, PCSK2, PDCD11, PDCD6, PDGFB, PDGFRA, PDK3, PDLIM5, PEG10, PGA4, PGK1, PHF21A, PHTF2, PIK3CA, PIK3R1, PIM2, PIN4, PIP, PIP4K2A, PITX1, PKN2, PKP3, PKP4, PLCH1, PLG, PLK2, PLK4, PLOD2, PLPBP, PMAIP1, PMS2, PNLIP, PNN, POLR2E, POMZP3, PON1, POU2F1, PPARG, PPBP, PPFIA2, PPIL2, PPM1A, PPP1R3D, PPP3CA, PPP6R1, PRAME, PRB2, PRKAB2, PRKAR2B, PRKCA, PRKCI, PRKD3, PRKN, PRKX, PRLR, PRMT1, PRMT2, PRODH2, PRPF4, PRRC1, PRRG2, PSPH, PTCH1, PTGER1, PTGES, PTP4A1, PTPN2, PTPRC, PTPRR, PTTG1, PTX3, PUM3, PURA, RAB35, RAB6B, RACK1, RAD1, RAD23A, RAD51, RAD52, RAD9A, RAG2, RALA, RAN, RASA2, RASAL2, RASGRP3, RASL10A, RBBP5, RBBP6, RBFOX2, RDX, RECQL4, RELN, RETREG1, RFC2, RFC4, RFC5, RGS11, RHOQ, RIPK2, RNASEH2A, RO60, RPA3, RPP14, RPS6KB1, RRAGD, RRAS2, RRM1, RRS1, RTEL1, RUNDC3B, RUNX2, RUSC1, RXRA, S100A8, S100A9, SARM1, SBNO2, SCAF11, SCAPER, SCG2, SDCBP, SEC24A, SEC61G, SEL1L, SEMA6A, SERPINA2, SERPINB13, SERPINE2, SEZ6L, SF1, SFPQ, SGTA, SH2B2, SH3GL2, SHMT2, SHOX2, SIKE1, SIX1, SKI, SKIL, SLC12A5, SLC16A1, SLC16A3, SLC16A6, SLC17A4, SLC19A2, SLC26A2, SLC26A3, SLC31A1, SLC35A2, SLC39A8, SLC4A7, SLC5A3, SLC6A8, SLC7A5, SLN, SMAD1, SMAD5, SMAD9, SMC2, SMG1, SMN1, SMPD1, SMYD2, SNRPF, SOD1, SOD2, SOX11, SOX4, SP100, SPAG5, SPAG9, SPC25, SPINK1, SPINK4, SPP1, SPTBN1, SQLE, SRP19, SRPX2, SSX1, SSX2B, SSX5, ST3GAL1, STAM2, STC1, STC2, STK16, STX16, STX1A, STX2, STX6, SULT1A1, SULT1A4, SUPT20H, SVEP1, SYNJ2, SYNM, TAF1, TAF13, TAF4, TARS1, TBC1D1, TBKBP1, TBL1X, TBL2, TCF20, TEP1, TERF1, TFAP2A, TFPI, TFRC, TGFBRAP1, THBS2, THOC1, THOC2, THOC5, TIE1, TIMM8A, TIPRL, TK1, TLE3, TM4SF4, TMED9, TMEM259, TMEM97, TMF1, TMPO, TMSB10, TNFAIP8, TNFRSF4, TNK2, TNPO1, TNPO3, TNR, TOB2, TOMM34, TOP2A, TOP3B, TOP6BL, TOX3, TP53, TPD52, TPD52L1, TPH1, TPI1, TPX2, TRA2A, TRAF2, TRAK1, TRAPPC10, TRHR, TRIM3, TRIM9, TRIO, TSC22D2, TSHR, TSPAN5, TTK, TTR, TUBA1B, TULP2, TULP3, TYMP, TYMS, TYRO3, U2AF1, UBE2C, UBE2E1, UBE2I, UBE3A, UBFD1, UBQLN2, UCKL1, UGCG, UGT1A3, UGT2B17, UGT2B7, UGT8, UNG, UQCRQ, USF2, VAPB, VCAN, VDAC1, VDR, VEGFA, VGF, VHL, VPS13A, WNK1, WNT5A, WSB1, WSB2, WWC1, XPO1, XYLB, YAP1, YKT6, YLPM1, YTHDC1, YWHAB, YY1, ZBTB7A, ZC2HC1A, ZC3H14, ZC3H7B, ZC3HAV1, ZFR, ZFR2, ZFTRAF1, ZFYVE9, ZKSCAN1, ZMYND8, ZNF117, ZNF124, ZNF135, ZNF146, ZNF160, ZNF197, ZNF23, ZNF264, ZNF280B, ZNF345, ZNF354A, ZNF467, ZNF500, ZNF91
Column: oncotarget-05-9498-s002.xlsx-8_datasets-Unnamed_12
Caption: median fold changes in secondary prostate cancer relative to primary cancer are shown in **Supplemental Excel file 1**

Paper: PMC4253449 (part 1 of 2)
